Source: Rummagene, which extracts columns of genes from supplementary tables. Genes are given as human symbols even where the study used another organism, and not in the table's order.

Genes (15): PTPRC, ALCAM, THY1, LPL, VCAM1, NT5E, ANPEP, CD34, ITGB1, KIT, PECAM1, POU5F1, CD44, CD14, GAPDH
Column: bsr-40-bsr20181829.nxml--Gene
Caption: unchanged between treatments [19]. Primer sequences and their respective annealing temperatures are presented in **Table 1**  List of primers used for reverse transcription-polymerase chain reactionCD13CD14CD31CD34CD29CD44CD45CD73CD90CD105CD106CD117CD166MHC-IISox2Oct3/4C/EBPαPPARγLPLCollagen type IIAggrecanSox9OsteocalcinCollagen type IGAPDH

Paper: PMC7167252
